Paper: PMC7445562
Source: Rummagene, which extracts columns of genes from supplementary tables. Genes are given as human symbols even where the study used another organism, and not in the table's order.

Column: f1000research-9-24184.nxml--Gene_ID
Caption: at much higher rates in tumours of some tissues in comparison with others ( **Table 2**)Arid1AARID2Arid1BSAMRAC4SMARCA2SMARCC1SMARCC2SMARCD1SMARCD2SMARCD3SMARCE1SMARCB1ACTL6AACTBPBRM1DPF1DPF2DPF3PHF10BRD7
Genes (17): ACTL6A SMARCD1 BRD7 ACTB SMARCD2 SMARCE1 ARID2 SMARCD3 PHF10 SMARCB1 SMARCC2 SMARCA2 SMARCC1 DPF3 DPF2 PBRM1 DPF1
